Source: Rummagene, which extracts columns of genes from supplementary tables. Genes are given as human symbols even where the study used another organism, and not in the table's order.

Genes (1837): FAM50A, UGCG, CPT1A, KRT14, CHD4, RAD21, PGAM1, EIF3D, EDIL3, MRPS18B, PDHB, COLGALT1, AP2M1, VAT1, SMARCA5, MRPL37, SLC16A3, ZFR, ATP5PF, FKBP2, MIX23, HSD17B12, MYBBP1A, COPG2, NBAS, PFDN5, PSMA5, UGDH, PRDX3, CAT, SRP14, ALYREF, SLC25A24, ATP6V0A2, KLC2, CAPZA1, ANP32A, SPRY4, EMC3, MBOAT7, TTC1, PIN4, MRPL46, MRPL9, CD59, SRSF7, YWHAH, HP1BP3, H3-7, ADAR, MRPS30, DBT, MMP14, PODXL, KIF2C, OAT, AHCY, CTPS1, EMC1, EIF3M, ZW10, ALDH18A1, ILF3, BZW2, RRP9, DDOST, ATP5MG, TMF1, RDX, S100A13, U2AF2, HDGF, UNC13D, SFN, EPS8, ZMPSTE24, CAPNS1, ABCF2, RUVBL2, MCM5, ITGB1, GBF1, F10, SGPL1, NNT, TACO1, MAP4, NIPSNAP2, MIF, MIA3, TMED5, PSMC2, M6PR, LAMC1, RAB32, NPEPPS, DNAJA2, RCN2, DNMBP, CD81, BOP1, TOMM5, CPOX, TMPO, MCTS1, CDV3, AIP, NDUFV2, RPL4, NEDD4L, NOC4L, RNPEP, GNAI1, GSTZ1, THRAP3, PPP2R2A, RRP8, DBNL, NUDT21, TRMT6, SCFD2, NARS1, VAPB, SCRN1, GOSR1, PSMB2, HSDL2, EXOSC9, FH, RIOX2, PRPF19, MRPS35, EHD2, PLD3, NUP160, CS, PDE12, CTNNBL1, ARF4, ADAM10, ATL2, GNL2, CUL4B, WDR12, PXN, MRPL41, ILF2, SEC24B, SH3GLB1, GSN, CST3, RAD23B, YBX1, NOP16, DDX46, CYB5A, ERGIC1, POFUT1, TMEM165, NAP1L4, HNRNPL, BYSL, PRDX1, PSMD13, TIAL1, OGDH, LSM8, CIRBP, TOR1AIP2, TMSB10, PSMA6, MAN2A1, DBN1, ERLIN2, LBR, DDX41, MACROD1, PPT1, PFDN2, CASK, PPIH, PPP1R14B, RUVBL1, GLMP, UBAP2L, RPL32, H1-2, KRT1, MRPL45, CKAP4, EEA1, SLC25A5, CCT6A, DDX1, CLTB, RPS4X, GNL3, KDM1A, NFS1, NDUFA9, EIF2S2, DKC1, POLR2B, RCC1, ATP5F1D, NECTIN2, USP7, MYO1B, DHX29, NDUFS7, PSMC5, MICU2, SEC22B, RER1, FKBP4, ANP32B, UQCRQ, CHRAC1, XRCC5, PAFAH1B1, HARS2, SRRM1, TIMCC, GLS, NUP210, KRT18, SMU1, PARP1, SMARCC2, POLR2A, TUBB3, TUBGCP3, EDC4, MRPL14, PTGES3, PYGB, IFI35, SMNDC1, ESYT2, NUP205, GOT2, NDUFS4, MTA3, PNPLA6, THYN1, DDX56, SLC35E1, MACF1, POGZ, NIPSNAP3A, RPL30, CPSF6, HYOU1, RPA2, GLB1, ATP5F1C, DST, NDUFS1, G3BP2, EMD, JAK1, RPS18, MRPL53, PNPT1, UPF1, PACSIN2, MRPL2, PREB, AP1B1, UQCRC1, RPS11, HMGB3, SYNCRIP, PRRC2C, PSMA4, CHCHD3, ACTR3, UBQLN1, PUF60, PPM1G, NDUFB8, ACTN4, PIN1, LACTB2, DHX30, GNG5, EFHD2, RAE1, TTN, RAB14, TPT1, NAXE, CMAS, PI4K2A, TBL3, RPF2, GNPAT, ASNS, SFXN3, PRXL2A, APP, SNX3, TMCO1, MRPL50, SRPRB, PES1, CAVIN3, VASP, HNRNPA3, PGAM5, HNRNPAB, PGM2, ITPR3, RBM3, NT5DC3, ACADSB, RPL8, SLC25A3, AK1, GHITM, NUP133, SF3B1, GDI1, ARPC1B, SEC16A, CDC40, MTX1, CD320, SNRPF, LRRC47, LARS2, PAK2, SH3KBP1, IGF2BP2, BCL2L1, VAMP3, XPO1, ISG15, DDAH1, MRPS27, TYMS, CAPRIN1, CHERP, TRAP1, DDX42, GRPEL1, ECSIT, HMGB1, DTYMK, PSMD5, PMPCA, SNRPA1, CTSB, PSMD1, TBL1XR1, RBM12B, MTX2, RPL10A, PA2G4, PUM3, DLD, PPP1CC, SLC7A1, TOLLIP, AGR2, AASDHPPT, SAP18, PGLS, SPTLC1, CAVIN2, FTSJ3, LGALS3BP, PRKRA, ABCD3, KGD4, MFGE8, HEXB, MAVS, PSMD3, SLK, BTF3, SNRNP200, GET3, METAP2, RPS5, PRKDC, COX7A2L, EMC2, FRMD6, RPS6, GOLGB1, KIF22, TUBB6, IFITM3, HSD17B11, HLA-A, TWF1, PSMA3, RALY, SNRPD3, SOD2, TXNRD1, PCK2, PAWR, HNRNPA0, KRT5, APOB, SEPHS1, GPX8, MET, RBMX, NUP153, WARS1, RPL27, RPP30, COPS4, STT3B, AQR, MAP2K2, MRPS23, ZNF326, AK2, HSDL1, MRPS22, EHD4, MRPS9, PFKP, CAP1, TMEM214, SF3B5, DHX9, TRIP12, TFB1M, IFIT3, RARS1, HUWE1, CBX3, VARS1, COXFA4, IL6ST, NUP54, HDAC2, CPT2, PSMD6, NENF, RPL6, CALB2, EIF2S1, KARS1, CLPTM1, MRPL13, RPS17, FMR1, AFDN, MLEC, SMARCE1, GTF2F1, SLC30A7, PDCD5, NT5DC2, HINT2, RFC3, NFYC, XRN2, CAD, MRPL28, TCOF1, CPNE3, NUDT5, MCAM, SRPRA, GOLGA2, EIF4B, ATP6AP2, SLC38A2, PHIP, KIF2A, MRPL58, SCCPDH, SIN3A, AIMP1, H1-0, XRCC1, CTBP2, PPA2, CYFIP1, ATAD2, GMFB, VBP1, RAB34, LAMTOR3, CD276, SCFD1, AFG3L2, KHDRBS1, UTP18, EEF2, SSRP1, RRAS, RPL22, LMAN1, CYC1, RPS3A, SMC3, TM9SF2, PBDC1, APLP2, WDR75, FTH1, GNA11, XPOT, PLS3, KCTD12, HNRNPK, PSMD4, SH3GL1, GOLIM4, ACOT9, AHSA1, ORC3, COTL1, TARS1, STX7, IQGAP3, PLAA, ARID1A, CCDC47, CHAMP1, NUP37, SFXN1, MRPS16, COX6B1, PEF1, PEPD, NUP98, ITGAV, TSR1, RPL19, RPS19, FAT1, FLII, RPL14, CAPZA2, PDCD10, NCBP1, NUP88, CLPB, TEX264, GTPBP10, MMS19, HAT1, HMGB2, RFC2, TEX10, NHP2, NDUFA6, GEMIN5, GLRX3, COX5B, ARL3, SPANXB1, SEC24C, GCDH, KRT9, TOP2B, POLR1G, MCMBP, MAD2L1, MESD, INF2, RPL34, NHERF1, TMEM109, DARS1, FXR1, MRPS2, XPNPEP1, KRT19, LMAN2, SLC25A1, FAR1, EIF2B5, MRRF, RBBP7, ATAD3A, YWHAG, GIPC1, DDX17, TMX2, TPR, SLC30A1, TFAM, RBM14, SDHB, RAP1B, DPM1, WTAP, LAMB1, CGAS, PSMC1, AK4, KPNA3, SDAD1, CAVIN1, TECR, MRPL39, ERP44, TIMM8A, LSM1, MARCKS, ACTR1A, MAPK1, BID, PGM1, SLC25A6, TSN, SEC61A1, PTBP1, AAR2, TM9SF4, MRPS6, CLPTM1L, PRPF8, ADK, IDI1, GATAD2A, SPTBN1, ARHGDIB, CYP51A1, ARF6, RPL23, RTN3, OPTN, SSB, LRRFIP1, CENPV, NAP1L1, SMC4, SUPT6H, SCRIB, DOCK7, NES, RFTN1, DBI, EBP, MGST3, PSMB5, NCOA5, SON, ARHGEF1, EBNA1BP2, PSMC3, SRSF9, WBP11, FDFT1, HLA-C, ATP2A2, CPSF7, IFIT5, HDHD5, SNW1, DNAJC13, PITRM1, RAB10, DAP3, DSG2, BCAP31, BANF1, EIF4A1, RPS24, ALDH2, RPN2, REEP5, RPS20, CHTOP, CLIC1, RCC2, RTN4, VPS4B, ACBD3, EIF4E, PRP4K, MRPL49, MKI67, SMARCA4, TCEA1, PABPC1, PSMA2, PPIL3, IARS2, LAMTOR5, POLE3, FLOT1, MRPL4, UCHL3, BUB3, RAP1GDS1, ACP2, NDUFB9, NUP35, RNH1, EIF3I, ATXN10, DUT, COPE, RUFY1, CDC27, HIBADH, LARP4B, LRRC59, LUC7L2, NCOA4, SRPK1, SNX17, TOMM70, ACOT7, IDE, IER3IP1, ADAM9, DHRS7, NUCLEOLIN, MRPL1, AIFM2, LONP1, CDK5, RAD50, LARP4, NHERF2, SERPINB6, SCAMP1, TST, MRPS18A, AGPS, SP100, MRPL23, HSD17B4, MRE11, LMAN2L, NT5E, HTATSF1, SRRT, TUBA1C, DNM1L, BCAS2, MRPS31, NOP2, CBX1, TUBA1B, LMNB2, VRK1, HSPD1, DUSP3, KPNB1, SUCLG1, PKN1, EPHA2, MELTF, DDX21, HDAC1, SART1, TMED4, RTCA, ATP2C1, MCM6, DNAJC7, DDX6, FASN, UBR4, CLASP1, COX4I1, EXOSC10, EPS15L1, ETHE1, RECQL, MRPL17, OPA1, CCN1, LAMP2, ETF1, FABP5, TBCA, NPLOC4, CALU, HTRA2, POLR1C, THOC2, ATP6V0D1, CDK5RAP3, RPS9, ELAC2, APOBEC3C, SLIRP, ADNP, ERH, L1CAM, KIF23, CRK, YES1, TMED10, SYNGR2, PABPC4, KPNA4, ZYX, FLNC, SKIC8, TUFM, OSBPL10, PRPF40A, NOP56, TCERG1, RAB8A, MCM2, RRP1B, CCDC6, UNC45A, ATP6V1C1, PRC1, G6PD, SF1, PCBP2, PIGS, UGGT1, HINT1, SF3B4, KPNA1, COPS3, IMPDH2, MSH2, ITGA2, GTF2I, HSD17B10, ARL1, SVIL, POLDIP3, PRAF2, ENDOD1, HADHB, UTP6, API5, COPA, TP53, UTRN, TRIM25, KRT80, SMPD4, IPO4, MRPL38, ANKRD17, ABCE1, LRPPRC, NDUFAF4, VPS26A, LAMTOR2, ANKLE2, SPTLC2, UQCRC2, EIF3G, NAT10, ATP5PD, PRKCSH, SF3A1, PFKL, SMCHD1, CPSF3, TIMM17B, THBS1, RACGAP1, SLC25A13, HCFC1, LSS, VDAC1, EIF2A, NDUFA2, RPL28, DIABLO, DNM2, SUPV3L1, PELP1, SSR4, ALG2, LGALS1, DAD1, SEL1L, BDH1, DEK, ECE1, NDC1, EIF3E, SUPT5H, MRPL21, KRT16, SUPT16H, PRPS1, EPN1, RPL18A, ACSL3, RRS1, LETM1, RSU1, RIPK1, GID8, MDH2, CUTA, ALDH6A1, SEC61G, SNRPD2, CAMK2D, OSMR, SPCS2, ACAT2, NPM1, MAT2A, MRPL3, HNRNPC, P4HA1, CKAP5, TMTC3, PGD, PLAUR, GTPBP4, NUFIP2, NONO, PSMD12, CDC73, YIPF3, TCP1, AP2S1, PSPC1, RPRD1B, RAB9A, KPNA2, U2SURP, NUP107, NOP58, GLRX5, RALA, HMOX1, PTPN1, NIFK, PRPF31, KRT7, TACSTD2, SMARCB1, DLAT, SARS2, LDHB, CCT3, DEGS1, UBE2M, IFIT1, PCMT1, PTPRJ, LSM2, DDX24, LMO7, MYL6, UBE2I, AP2A1, HAX1, BAG3, RABAC1, NPM3, SAFB2, CPSF2, NDUFS5, MRPS7, SLC2A1, HACD3, ITGA5, ARPC3, PDS5A, HK1, WDR43, PKN2, FASTKD4, PDHX, EIF5, TGFB1I1, CYCS, RPS7, MCM3AP, POLR2C, NCAPD2, IVD, RAB7A, PLOD3, NDUFV1, HIBCH, SAFB, DDX54, TXLNA, ARFGAP2, SEC24D, CLNS1A, ATP13A1, PSMD11, HADH, RPL13, PIGN, ITGB4, AAAS, ABCB7, COPZ1, ACSL5, SRI, EPRS1, CCT8, MAPK14, DYNLT1, HNRNPH2, SCAMP2, SRSF1, MACROH2A1, NUCB1, DPYSL2, IFI16, TMEM70, PDIA6, SNRPB2, DIAPH1, SDF2, ARL6IP5, TSNAX, NPC2, ANTXR2, KRT8, ROCK2, GADD45GIP1, UTP4, UFSP2, TMX4, TOR1A, TEFM, SRP68, MIA2, UHRF1, AARS2, TUBA4A, UBE4A, EEF1A2, PPIC, HGS, PRNP, P4HB, SPAG9, PSMC4, COPB2, ELOC, PAFAH1B3, MTA2, SDHA, SLC25A22, MYH10, MTHFD1L, FXR2, TSG101, IDH2, EIF4G3, ACADVL, ADSL, PRPF6, TMEM126A, MRPL16, ALG5, CALCOCO2, CAV1, FADS1, ERO1A, EIF3K, PSMB7, AKAP8L, GDI2, APMAP, GORASP2, ATP6V1A, PNN, TP53BP1, TRAM1, RSF1, PICALM, AP3D1, NUP85, PSMD7, RAPH1, CERS2, CEP170, RPN1, BRD4, RPL7L1, MRPL47, CNPY2, RFC1, RAVER1, RPS16, UCHL5, RPL18, LYAR, COPS2, CSTF3, CDCA3, AHNAK2, PPP2R5D, CLPP, GALNT2, AASS, NOLC1, LASP1, VDAC3, PYGL, RAB23, ACAA1, WDR3, RFC4, PDCD11, LACTB, RPL38, MTCH2, ENO1, SSR1, CLINT1, DDB1, IPO7, PLEKHA5, JPT1, HNRNPH1, JUP, ELMO2, GLOD4, PSAT1, STAM, RAB5A, RPS25, XRCC6, CANX, WRAP53, PIGU, TMSB4X, H1-10, GNA13, UQCC2, NDFIP1, SEC23B, ATP6V1E1, EXT1, DNAJC3, ARHGEF2, SNTB2, ME2, GALE, BUD31, MAPRE1, CALD1, TAP1, PLP2, ISOC2, HSP90AB1, CWC22, TNPO3, GART, PLOD2, TMEM263, LPCAT2, MRPL52, LARS1, IPO9, STX12, STRN, SH3GLB2, RAB1A, COX5A, DNAJB6, MYO6, TBCD, URB1, IDH3B, TOP2A, POLR1E, DHX36, MAGED2, CRKL, PLCB3, CSTB, PACSIN3, STXBP2, MARCKSL1, KRT6A, TPM1, GRB2, PRRC1, PWP2, NDUFA8, NFATC2, EIF6, CNDP2, ECHS1, RPLP1, MXRA7, WBP2, GFM1, APPL1, NAPA, ITM2B, PPME1, UQCR10, YWHAZ, POLR2H, PSME2, RRP1, FKBP9, TOMM6, PTPN11, TIMM9, XPO5, TTLL12, SART3, HDGFL2, OGFR, ARPC5, TNPO1, MRPL33, ANXA3, COPS5, MSMO1, ABHD12, TOMM20, PLIN3, CPD, CTNNA1, FLNA, ACP1, PHB2, MRPS25, RELA, NDUFA5, NCLN, ETFB, NMT1, MECP2, CLIC4, NDUFB11, UACA, BMS1, MRPS26, ALDH1B1, EIF3L, SRP54, PDCD6, MAT2B, EWSR1, RPL15, DLST, ARPC5L, NSUN2, ANP32E, GNB1, FAM3C, CRTAP, LTA4H, MRPL44, DNAJC11, MCM7, ITM2C, PIGK, PRRC2A, EIF2AK2, SEC13, SLC12A2, PRKAR2A, TAMM41, DNAJC8, LUC7L, RHOT2, BTF3L4, NUP93, ATP1B3, SOAT1, TUBB2A, SERPINB9, CLTA, CNOT1, TFRC, THOC6, LPP, AP1M1, FDXR, EGFR, TIMM50, FSCN1, NCSTN, APOO, NUP188, MTDH, RPL37A, RPL10, MCCC2, THEM6, DNAJB1, MAGT1, MCFD2, RACK1, ATP6V1F, RRBP1, SLC25A11, RAB5C, ARHGAP1, CYB5R1, ITGA6, AFAP1, SLC25A4, EHD1, VDAC2, SLC4A2, FAM120A, SCYL1, ZRANB2, ATL3, MANF, DHX15, TMEM209, RPL23A, ALDH9A1, AHNAK, PTGES2, BAG2, USP39, NDUFS2, SSR3, CNP, S100A16, FBLL1, PARVA, CSNK2A2, PPP1R9B, BCAT2, NCAPH, RAB1B, MRPL10, CACYBP, KTN1, EXOSC5, SAMHD1, RPS15, ECH1, GLE1, ANXA7, CD55, MRPL19, MTHFD1, U2AF1, GBA1, PC, CCDC86, ELMOD2, DHCR7, HSPA4L, PDLIM7, ITGB5, EPHX1, RPL7, PPIL1, ACSL1, PRPF4, DDX23, IDH3A, MRPL15, PCNA, HEXIM1, UTP15, MCAT, GRSF1, CBFB, USP5, POLR1A, NDUFA12, PLRG1, RPL21, FKBP8, GSTM3, BRD2, ENO2, ANXA1, NOC3L, NIPSNAP1, GALNT7, RAD23A, SCP2, CDC50A, MRM3, FUBP1, MED17, CRAT, LSM3, ANXA11, HSPH1, CDCP1, CHMP4B, RAB3GAP2, NUDT19, PCBP1, PGRMC2, LAMP1, SLC35A4, FNDC3B, RPL5, ICAM1, OXSR1, RSL1D1, IGFBP7, PRPF3, TXNDC9, LMNB1, TOP1, AP1G1, FAU, TAX1BP1, OSBPL3, ACAT1, SND1, SNRPA, DDX27, NOL6, SSBP1, RDH11, HEBP1, ATXN2L, SPCS3, TMED9, PFDN6, ACOX1, KRT2, CAND1, RIF1, RAB5B, ARFGEF2, LNPEP, SLC7A5, POLDIP2, RCN3, SLC35B2, FEN1, EXOSC2, MYCBP, DDX18, LRP10, SLC17A5, BPHL, MYOF, MRPL24, TAF15, ATP2B1, P3H1, NRAS, CARS2, IGF2R, STAU1, OCIAD2, CYB5R3, SUGT1, PSAP, KHSRP, RCC1L, LARP1, TMX3, CARHSP1, RP2, B2M, EPB41L2, TRIM32, NDUFS8, HADHA, RAN, ACAA2, YWHAQ, CBR1, TRIM28, GRHPR, FAF2, PABPN1, KRT10, PRMT5, BCCIP, CAPN1, NUTF2, PURA, DDRGK1, IGF2BP3, RPS3, AIFM1, LIMA1, RPA3, YARS1, RPL36, TGFBR2, TIMM13, DCPS, CCDC9B, CARS1, SEC23A, TIMP3, MGST1, RAB6A, RBBP4, STOML2, PQBP1, RPS23, LIG3, DYNC1I2, LDLR, SERPINE1, MMUT, MYDGF, NDUFAB1, TOMM40, SLC25A12, VAPA, RPS13, NDUFA10, MRPS10, RAB18, TXNDC12, RANGAP1, PPP1CA, GMPS, ATP5ME, WDR36, RPS14, RANBP1, MRPS34, STRAP, EEF1G, NCEH1, GPRC5A, TCAF1, PSMB4, RNF149, PIGT, POGLUT3, PDPR, FADS2, CSTF1, MDC1, DHRS7B, SPINT2, MICAL2, ANLN, CHMP3, TOR1AIP1, UBTF, CAPZB, VAMP8, PPP6C, WDR5, TNFRSF10A, RPS21, AK3, SORT1, DNMT1, PEA15, EEF1D, LAPTM4A, PPP2R1A, DARS2, AKR1B1, DLG1, HSBP1, LEMD2, CNN3, SF3A3, APRT, PCYOX1, CSE1L, SNU13, TXN, SDCBP, NDUFB10, MPST, UTP14A, HMGA1, AHCTF1, RAB27A, HPRT1, RPL9, FNTA, ACTR1B, MAP2K3, RANBP3, RTCB, POLR2E, CSK, HDLBP, SPR, NDUFA13, TPBG, FIP1L1, NASP, SMS, FKBP3, GNAI3, GOLPH3, ZC3HAV1, MAX, CDS2, PLOD1, DNAJB11, CFL2, ABHD10, NAPG, ITGA3, PSME1, STIM1, TSLIG3A, HEATR1, SCAMP3, SF3B6, RBMS2, FAM162A, FARSB, PSMB6, GNB2, YARS2, AXL, LRPAP1, RHEB, GOLT1B, CAPN2, OCIAD1, RPL35A, ERAL1, SAMM50, RPS8, CHMP5, PGRMC1, CD44, SURF4, H3C15, MYO1C, HM13, SLC1A5, GSPT1, SEC61B, OXA1L, PDS5B, CPNE1, INCENP, TJP2, RPL11, FAHD1, CDC5L, TRMT10C, MBD3, NDUFAF2, PFN1, PTTG1IP, KIFC1, RTRAF, POLRMT, MRPL11, CISD2, RPL31, ALG9, CCT7, SERPINH1, YIF1B, COPB1, PTCD3, HACL2, ABRACL, PLXNA1, GBE1, CELF1, STAT3, ASPH, SLC27A4, DDX10, SF3B3, TBL2, EIF5B, FDPS, MVP, ACSF2, CCDC50, SCARB2, ANXA6, GATD3, CCT4, SFPQ, MCM4, ACO2, TWF2, RDH14, BAIAP2, RPA1, RPS28, NOL10, RBM25, LEMD3, RANBP2, NUP58, RBM28, RING1, NGDN, CD2AP, H3C1, ELOB, CD47, TLN1, S100A4, C1QBP, HIGD1A, CEBPZ, NPC1, LAMTOR1, ATP1A1, PSIP1, PSMB3, CLGN, LMF2, TMEM59, CCAR2, CENPB, BAZ1B, SRM, ALDOC, NDUFB4, GFPT1, NSF, SNRPD1, LUZP1, SACM1L, CAST, NUDCD1, TOMM34, RAB35, RRP12, EVI2B, PAICS, TAPBP, ELAVL1, TOM1, FNDC3A, CNOT12, PSMB1, CNN2, ACAD9, ATP5PO, IMMT, MYH9, VAC14, NXN, NUP155, RAB21, ACOT13, ENPP1, HMOX2, QSOX2, SEH1L, AP2A2, EPS8L2, ARFGAP1, AP3B1, PLS1, EIF3F, RPS12, CSTF2, FOXK2, CD2BP2, NSDHL, PDAP1, GPD2, SPCS1, ETFA, NFU1, PPP1R12A, APEX1, S100A10, NDRG3, SNRPE, DNAJA3, UGP2, DNTTIP2, AARS1, ARPC2, TAGLN2, ALCAM, ADSS2, RPLP2, S100A6, PARP4, ESAM, RAI14, ABCF1, NSFL1C, TBXAS1, TALDO1, RETSAT, DYNC1H1, ACTN1, POLD1, VANGL1, COMT, SKP1, RETREG3, NCAPG, ATAD1, CLTC, FUS, TMEM106B, USP14, PLAT, VPS45, PSMD14, STX6, SEC63, UQCRB, LMNA, ACTR2, FBL, ISY1, ATP1B1, PTRH2, PRKCA, PPIF, CORO1C, C6orf120, BCLAF1, DNAJC10, TIMM8B, BASP1, F3, POP1, CTTN, GPX1, JMJD6, EED, CCAR1, NXF1, ARL8B
Column: 41598_2020_64128_MOESM2_ESM.xlsx-Table_S2-Unnamed_3
Caption: further analysis, resulting in unambiguous identification of 2426 proteins/protein families from 31823 peptides (Tables **S1**)  Supplementary tables

Genes (1150): AASS, ARPC1B, EIF3D, NT5E, PUF60, EIF2S1, PSMB6, TRIP12, CLIC4, RALY, SCFD1, HEXB, NOC4L, ATP5PF, SPTBN1, CYC1, NAP1L1, FADS2, RAB14, UNC13D, NDUFS5, SLC25A6, RNF149, ALG2, SRP54, ALDH9A1, AHNAK, RAI14, IER3IP1, DDX27, HAX1, LMNB2, KRT16, PRRC2C, MYH10, EXOSC10, LUC7L, LRRC59, BUD31, METAP2, SLC25A5, SUCLG1, ETF1, H1-2, MCTS1, STT3B, HINT1, CDC27, CCDC47, RFC3, LDHB, HMGB2, CAT, ITGA2, LACTB2, NDUFA6, ATP6V0D1, NOP56, DEGS1, MYBBP1A, ALDH2, MMP14, NENF, VAC14, SPRY4, RPLP2, DDX42, HNRNPAB, MRPL17, HSDL1, RRBP1, ANXA11, PRAF2, KRT18, TRMT10C, CDS2, SKP1, RBBP4, PYGL, AP2A2, DIABLO, BTF3L4, ERGIC1, VDAC2, ECHS1, RPL36, NDUFA9, RSU1, ACTN4, ELAVL1, GLRX5, LSS, PQBP1, LSM3, LAMTOR1, CPT1A, TMCO1, MTCH2, MIA2, GALNT2, RHOT2, SFPQ, RDX, PDHB, SCRN1, CAMK2D, DPYSL2, KRT14, SEC61B, AP2A1, OXA1L, ADSL, XPO5, XPNPEP1, IDH2, TOP2B, HSD17B11, ABCD3, SGPL1, MCAM, CLIC1, FLNC, SPCS3, BAZ1B, RPS19, NCLN, CTTN, CNDP2, PSMD3, SLC16A3, ALDH6A1, ATP5ME, RPL31, MAP4, SSR1, TBXAS1, SRPRB, DHX30, ILF2, GEMIN5, NSDHL, EBNA1BP2, EPS8, NUP133, MYO6, CDC5L, AK1, C1QBP, LPP, GTF2I, CRK, PPIH, MRPL38, IMMT, SACM1L, PSMD4, NCAPG, COTL1, VBP1, OSBPL10, LACTB, WDR3, PSMB1, TAGLN2, RPLP1, ZRANB2, LRP10, SP100, RFTN1, SLC25A12, SLC38A2, TMSB10, SMARCA5, TPT1, MRPL47, RECQL, ATXN10, XRCC6, MRPL1, BCAP31, POP1, MANF, SMCHD1, NARS1, SDHA, ERAL1, S100A4, PAICS, SH3GLB2, KRT7, ABCF1, PIN1, DLG1, PLRG1, RAB1A, ITGB1, IQGAP3, YWHAZ, ABRACL, TFRC, LARP4, SSR4, CYCS, TIMM50, OGDH, DHX29, ITM2C, NDUFS1, CRKL, YIPF3, ABHD12, CDV3, RPL13, COX4I1, CAPNS1, ITGA6, DHCR7, TOR1AIP1, FADS1, SARS2, LAMTOR2, NFS1, GNA13, PGM1, CLTA, HSBP1, ATAD3A, UPF1, NUP58, ACAT1, PRXL2A, HADHA, UQCRB, PRPF3, PDE12, TECR, PNN, NOL6, AQR, UGCG, CARHSP1, PHB2, LGALS1, MRPS26, FDFT1, TLN1, COX6B1, TMSB4X, APMAP, SEL1L, AP1M1, LONP1, BASP1, SORT1, NDUFS2, SMC4, MAN2A1, NDUFA8, RPA2, ACAD9, FXR2, MVP, ARFGAP1, VAT1, HK1, AARS2, PARVA, BCCIP, API5, WARS1, CGAS, PSMA3, COXFA4, RPL10A, EHD1, TACO1, WDR75, DDX6, EPN1, NDRG3, HIBCH, HEATR1, CHERP, THRAP3, SNRPA1, GNB1, GSN, SCYL1, RPL23, KRT6A, VRK1, SLC25A4, CNOT12, DBNL, MRPL44, HMGB1, STAU1, DYNC1I2, ITPR3, SLC25A3, DDX18, LTA4H, SFN, LSM1, PLAT, IGF2BP2, DDAH1, CLPTM1L, SURF4, DDX10, SNRPB2, RNH1, DDX56, POLR1C, CD276, HNRNPK, ANP32E, COX7A2L, NUFIP2, RPS7, BMS1, EIF4B, MYL6, EEF1G, MCCC2, PSMB7, FAF2, DNAJC11, MPST, LMO7, UCHL5, PDCD11, MMUT, IARS2, TSR1, RRP1, PDCD5, HSD17B10, EPHX1, HM13, PSMD12, GRHPR, GOT2, EIF2B5, PTGES2, GLS, TMEM214, PPP1CA, MCAT, NPM3, MKI67, S100A16, TAPBP, SH3GL1, TBL3, LSM2, PEA15, ACAT2, EIF3I, RPS13, MRPS31, MIF, CUTA, HNRNPA0, KRT10, NUP155, SND1, UTRN, ACADVL, NOL10, EIF3F, UTP4, HGS, RDH11, ALCAM, PCYOX1, LARP4B, PRPF40A, RPN1, SLC1A5, PABPC4, OPA1, PSMA5, TSG101, ACAA1, RPS21, ITGA5, PTBP1, RANBP2, ANXA3, TWF2, FAR1, POLR1E, PARP4, ZMPSTE24, DARS2, LUC7L2, COMT, PSMB5, GPX1, MGST1, FMR1, HDHD5, TTC1, UQCC2, VDAC3, PLEKHA5, MRPL41, PI4K2A, MRPS16, CKAP5, POLR2C, DDRGK1, CAVIN1, DHX15, AK4, NOP16, ALDH1B1, LSM8, PTRH2, MRPL24, EEF2, CDCA3, RPL11, SCARB2, MRPL33, GFM1, FAT1, ACSF2, CANX, LUZP1, TMED10, DLAT, ASPH, CERS2, NUP35, ISY1, EFHD2, RPA3, SEC22B, HP1BP3, TAX1BP1, FARSB, MLEC, FKBP9, NT5DC2, HSDL2, TIMM9, EIF5, SEC61A1, RTN4, ATP2B1, MTHFD1L, F10, POGLUT3, PAWR, CLPP, LAMC1, PSMD5, ILF3, CALB2, CSTF3, POLR1A, PPP1CC, AIP, MRPL49, NDUFS7, MSMO1, NUP93, ANKRD17, PRDX3, TUBB6, PFN1, SEC63, NUP54, ATP6V0A2, IVD, BAIAP2, PLS1, RBM12B, SLC25A11, GRSF1, CD320, UQCRC2, CLPB, CNN3, PACSIN3, NDUFV2, NUDT19, PFKP, PSMA4, LAMTOR3, NUCB1, TMEM109, AFDN, FKBP8, PITRM1, RPS14, PCBP2, RBM3, EIF6, LMNB1, OSMR, ACSL1, YWHAQ, ETHE1, GLMP, ACP2, ESAM, KPNA4, GSTM3, DEK, NDUFB10, TMEM263, CMAS, YARS2, PLS3, RPL14, YBX1, MRPL16, PGD, FASTKD4, SCP2, TIMP3, NDUFB11, PBDC1, SDF2, RPP30, BID, ANXA1, PREB, MARCKSL1, LAMP2, TAF15, HSD17B12, AGPS, TUFM, CAST, SNRPD1, DNAJC3, RPL27, MTHFD1, SRPRA, IFIT5, RAVER1, PC, POLR2B, DBI, CLINT1, IGF2R, RNPEP, EMC2, GPD2, NNT, PIN4, UTP18, CAPZA2, RPL10, ATP5F1C, POGZ, KIF2C, UTP15, TM9SF4, PFDN5, ATL3, ANKLE2, PSMB3, ATP6V1E1, CRAT, CASK, ACTR3, MRPL15, SIN3A, MRPS35, NUP205, CYP51A1, UGDH, MECP2, USP7, TUBA1C, HMOX2, MRPL14, NXN, PABPC1, NDUFA10, RPL9, RALA, MRPL46, NHERF2, PTPN1, APOB, NOLC1, SNRPA, STX12, CAVIN3, PRNP, APP, NUDCD1, UQCR10, TAMM41, AHNAK2, PSAT1, NDUFB4, TEX264, NSFL1C, NAXE, TSLIG3A, ATP1B1, MRPS23, RRAS, STOML2, PSME1, ATP5PD, U2AF1, TP53BP1, CAPRIN1, ABHD10, TSN, SUPV3L1, PICALM, APOBEC3C, PLIN3, RFC2, RAN, SLC25A24, RPS5, SPCS2, IDH3B, RACK1, NFYC, GNL3, TJP2, IPO9, ARL6IP5, DNAJB1, HNRNPC, CTNNA1, AAAS, NDUFA13, SRRM1, LNPEP, RPL22, CPT2, ERH, GOLPH3, CTSB, ZFR, P4HB, SLC2A1, LMNA, OGFR, PARP1, DDOST, SPANXB1, GTPBP10, ALG5, TOP2A, PLCB3, EGFR, STRN, NASP, STX7, SMNDC1, ATP1A1, COPZ1, UBQLN1, EPHA2, OXSR1, TMTC3, MRPS9, ITGA3, CD81, RCC1, ECE1, DOCK7, CPNE3, HDAC2, UHRF1, GOLGB1, U2AF2, HSPH1, RARS1, SLC35A4, DAP3, COX5B, ABCB7, RRP12, SEH1L, MAPRE1, PCK2, CPOX, NUP85, TOLLIP, WRAP53, IDE, ALDH18A1, ZYX, CIRBP, LARS1, USP39, AHCTF1, LRRC47, PTPN11, UBE2M, TOMM40, MDC1, NIPSNAP1, DNAJA3, CNOT1, ACTR2, APRT, MRPL4, NDUFS4, HMGA1, EPB41L2, DNTTIP2, RBMX, ANXA6, PDS5A, IGF2BP3, HSD17B4, GNA11, TNFRSF10A, PDS5B, MRPL10, ATXN2L, PFKL, H3C15, FDPS, DAD1, SLC25A13, ARL3, TXNDC12, RPL7L1, MBD3, BZW2, NUP153, ATP2A2, ALYREF, IDH3A, BPHL, CYB5R3, U2SURP, TFAM, FAU, MRPL11, RRP1B, CD47, PIGS, HLA-A, PACSIN2, PGAM1, VANGL1, PPT1, TYMS, CBX1, ITGB5, CYB5A, COX5A, SRI, EMC1, TOR1AIP2, MTX1, DDB1, MRPL45, SMU1, DLD, KPNA3, STRAP, MACROH2A1, PGRMC2, ETFB, GHITM, PSMA2, GNL2, TALDO1, MRPL13, MAGED2, RPN2, COPS4, FAM3C, SF3B5, UGGT1, MACROD1, WBP11, PIGK, SSB, H3C1, SSBP1, NPM1, NES, ANP32B, NDUFB9, HADHB, CENPB, SNRPF, AP1B1, OCIAD1, TUBB2A, USP14, DLST, RPL6, PRPF8, PYGB, ENO2, HIBADH, PPP1R12A, HPRT1, RER1, ATP2C1, GLB1, CLPTM1, SRP68, SERPINB6, LMF2, PDCD6, PA2G4, ARHGDIB, IFI16, GOSR1, SUPT16H, NUP188, POLDIP2, EEF1A2, EIF4E, ARHGEF2, CAPZB, ATAD1, C6orf120, ACOT9, RPL8, TPBG, OCIAD2, ARPC3, ACAA2, CLASP1, PRKAR2A, OAT, ERLIN2, LAPTM4A, RAB35, NCOA4, NUCLEOLIN, PIGT, GFPT1, GTF2F1, XPOT, NDUFV1, BYSL, EHD2, RPS28, CHMP3, ACSL3, MED17, NCEH1, GALE, TRMT6, CALD1, TBCD, SSRP1, EPRS1, SPAG9, NAPA, SF3B1, MRPS18B, ANP32A, ATP1B3, PSMB4, GOLT1B, ATP5PO, RETSAT, MACF1, CYB5R1, URB1, ATP5MG, NPLOC4, MRPL23, ALDOC, CD55, CD44, CPSF6, FUS, LRPPRC, NPC2, SFXN1, CSTF1, POLR2A, PMPCA, PSMA6, MRPL37, SEC23B, RABAC1, RTRAF, RPL38, SNU13, TTLL12, SLC35B2, AFG3L2, UQCRC1, IGFBP7, TOR1A, RAP1B, VPS45, TARS1, S100A13, CLTB, TMED5, SLC30A7, UQCRQ, CAP1, SLC25A22, RPL4, STAT3, PKN2, BANF1, F3, CORO1C, GART, GADD45GIP1, RPL34, NUDT21, ICAM1, POLE3, NDUFA12, HSPD1, FLNA, MARCKS, DDX24, SFXN3, CNPY2, UGP2, SF3A3, ANXA7, ARHGAP1, CDCP1, APEX1, PWP2, L1CAM, MRPL3, SAMHD1, RANBP3, UBR4, SMPD4, ATAD2, SEC16A, JMJD6, LEMD3, SLC4A2, NUP107, DNAJC13, MRPS27, H1-0, RBBP7, PDHX, BCAT2, EMC3, B2M, XPO1, TXNRD1, PLP2, SDHB, RPL23A, PRRC1, EXOSC5, EBP, CKAP4, AP2S1, SCRIB, SCAMP2, ARF6, GDI2, TAP1, ITGB4, RIPK1, HLA-C, SOD2, CD59, CALU, LMAN2, TRAP1, TEX10, FKBP2, MRPS34, GALNT7, HINT2, ETFA, THYN1, YWHAG, NDUFA5, RAPH1, CSK, MBOAT7, NRAS, RPL5, TNPO1, MRPS10, HDLBP, CAND1, CTPS1, TST, DHRS7B, KTN1, PEPD, S100A10, CSTB, MTA2, RPL30, RAD21, KRT1, HSPA4L, AP3B1, STX6, STAM, RCN3, MELTF, JUP, KRT19, BCLAF1, CS, VDAC1, SERPINE1, PSMD6, CNN2, HACD3, HDAC1, RAD23B, RPS15, PPP1R9B, AHCY, PPA2, PTGES3, CLGN, ENO1, PGRMC1, H3-7, RPS12, RAB34, SYNCRIP, ACTN1, KARS1, TOMM70, CAPZA1, NPEPPS, LETM1, ESYT2, KRT8, ANLN, TMPO, GSPT1, SDCBP, NUDT5, MGST3, NDUFS8, TBCA, RAB3GAP2, NSF, TUBA4A, CWC22, HDGF, TGFBR2, PABPN1, RRP9, HMOX1, SMARCC2, OPTN, HNRNPA3, VARS1, SEC61G, PAFAH1B3, UBE2I, CAPN1, EEF1D, NUP160, NAT10, TOMM6, SLC25A1, COPG2, ITGAV, AP1G1, PCNA, EIF4A1, KPNA1, EIF2S2, PURA, SF3B4, NOP58, RBM14, KRT9, GRB2, CHMP5, MET, ACO2, NBAS, LIMA1, GPRC5A, SAFB, MESD, TMEM106B, PFDN2, MRPL50, ATP5F1D, RDH14, DDX54, JAK1, LPCAT2, DNAJB11, LASP1, CHCHD3, UFSP2, TPR, TIMM13, TOP1, MFGE8, FTH1, SEC13, VAMP8, PRPS1, SLK, EIF3L, HIGD1A, ARPC2, EHD4, UTP14A, KIFC1, PCBP1, NUP98, THBS1, DNMT1, GNB2, TMX3, ADAR, PTPRJ, NPC1, MYH9, CLTC, PRKDC, DPM1, PTTG1IP, SMARCE1, SLC7A5, TM9SF2, NAP1L4, ARFGAP2, SAMM50, GATAD2A, MRPS2, INF2, FXR1, GDI1, CARS1
Column: 41598_2020_64128_MOESM2_ESM.xlsx-Table_S3-Unnamed_3
Caption: further analysis, resulting in unambiguous identification of 2426 proteins/protein families from 31823 peptides (Tables **S1**)  Supplementary tables

Genes (26): ALDH2, GAPDH, ALDH3A2, HK1, ADPGK, ENO1, ALDH9A1, ENO2, LDHA, LDHB, PDHB, PGK1, TPI1, PGM1, AKR1A1, PGAM1, PFKP, PCK2, PFKL, ALDOC, DLAT, HK2, PDHA1, ALDH1B1, DLD, ALDOA
Column: 41598_2020_Article_64128.nxml--Gene_Name
Caption: Figure 7 also demonstrates that **2**  The expression levels of all significantly up- and downregulated proteins in glycolysis pathway for at least one of the three comparisonsP ValueADPGKALDH1B1ALDH2ALDH3A2ALDH9A1DLATHK1HK2PFKPPDHA1PDHBDLDPFKLPCK2AKR1A1ALDOAALDOCENO1ENO2GAPDHLDHALDHBPGM1PGK1PGAM1TPI1

Paper: PMC7190727
